Paper: PMC10866910
Source: Rummagene, which extracts columns of genes from supplementary tables. Genes are given as human symbols even where the study used another organism, and not in the table's order.

Column: 41467_2024_45714_MOESM4_ESM.xlsx-AllPathways-Gene
Genes (375): LLGL2 CBL HES1 DKK4 HES2 SOST MXD4 WNT7B SFRP5 DTX1 FHL1 WNT11 TLE3 CDK6 DVL2 STAT6 MLXIPL SPRED1 ERCC2 MYCN CCND2 RASGRP4 EIF4EBP1 CREBBP KRAS MUTYH CHEK2 PPP1CA GSK3B FZD8 CDK2 WTIP ZNRF3 RAPGEF2 MXD1 MAPK3 LIMD1 PDGFRB CBLC SHC4 INSR ACVR2A EGFR PIK3CB WNT6 RASGRF2 RCE1 DLL4 PALB2 FAT2 MAP2K1 TGFBR2 STAT5B HDAC2 HDAC1 AKT3 IGF1R NDP EP300 RASA2 RAC1 MAML1 AXIN1 RPS6 AKT1S1 DTX3 MLST8 RASGRP2 TGFBR1 TAOK1 MXD3 TLE4 PIK3R2 BLM PIK3R3 SFRP4 SFRP1 CCND3 SKP1 WWTR1 CRB2 LRP5 NF1 SMAD4 FZD10 NCOR1 MLH1 CDKN2C ADAM10 WNT5A RAD54L FANCC FANCA FBXW7 WNT8A RAD50 DAB2IP WNT16 MET AKT2 WIF1 IRS2 RASAL1 RASAL3 MLX DVL1 MAML3 PIK3CA DVL3 PIN1 RAD51 NCOR2 CSNK1E WNT4 LLGL1 FRAT2 CDKN2B KIT MTOR CRB1 PLXNB1 YAP1 BRIP1 GRB2 BRCA2 KSR2 PSENEN TEAD2 PEBP1 MDM2 MNT DKK3 PTPN11 STAT4 LGR5 MYC FZD5 NUMB RBPJ RASA3 ICMT INPP4B ATM CTNNB1 ARAF PSEN2 NPRL3 TCF7 MAML2 DLL3 RAD51D JAG1 MRE11 RAPGEF1 ROS1 NF2 AXIN2 TLE2 RHEB TEAD3 AKT1 MXI1 LEF1 DEPDC5 AMER1 PTPN14 HEY1 MAPK1 NOTCH1 MOB1B WNT9B MAPKAP1 ARHGAP35 CHEK1 MDM4 CNTN6 JAK3 ATR FNTA NOTCH3 SCRIB FZD6 LGR4 RASGRP1 IRS1 PORCN ACVR1B WNT5B FZD9 NOTCH2 TEAD4 NBN MOB1A CDK4 ALK PPP2R1A FGFR2 MDC1 PMS1 RAD51C ABL1 MYCL NTRK1 SPRED2 SHC2 HIPK2 SNW1 THBS2 RPS6KA3 KDM5A MFAP2 MFAP5 PSEN1 TCF7L1 ADAM17 TAOK2 EGFL7 FRAT1 APC TYK2 NRAS PDGFRA RASAL2 PIK3R1 WNT9A CHD8 RNF43 DKK2 TSC2 NUMBL DEPTOR CUL3 ERF MAX STAT5A CRB3 NRARP ITCH TCF7L2 MAP2K2 FGFR3 DCHS1 MGA ERCC5 PARP1 HEY2 APH1B CTBP1 DNER RFNG STAT2 RPS6KB1 DLL1 SAV1 CSNK1D JAK1 AJUBA WNT10A MRAS RICTOR LFNG FZD7 JAK2 CDKN1B JAG2 LATS1 CIRSR PEA15 FGFR1 STAT3 RET SAP30 RAF1 STK11 MSH6 RB1 WNT2 RAD51B ARRDC1 DTX3L DLK1 NCSTN TP53 E2F1 CBLB NOTCH4 TEAD1 HES5 PDK1 SMAD3 E2F3 BRAF STK4 SOS1 WNT3A RIT1 RSPO1 DCHS2 ERBB4 WNT8B FZD1 DTX2 STK3 ERBB3 RBPJL WNT1 ERCC3 PTEN CCNE1 FAT3 RASA1 SHC1 KAT2B WNT7A NTRK3 DKK1 RASGRP3 NTRK2 PMS2 ERBB2 FLT3 SMAD2 RBX1 SHC3 FZD4 HEYL APH1A FNTB CTBP2 SHOC2 INSRR WWC1 STAT1 RASGRF1 LZTR1 SPEN HES4 RPTOR CUL1 HMCN1 WNT10B HES3 RAD52 TLE1 FZD3 FZD2 CDKN2A HRAS BRCA1 CNTN1 LRP6 SFRP2 MFNG TSC1 FAT1 FAT4 MLXIP TAOK3 FGFR4 ERRFI1 LATS2 POLE CHD4 KEAP1 KSR1 ERCC4 CCND1 CDKN1A DTX4 SPRED3 NFE2L2 SOS2 MSH2 NPRL2 RECQL4

Column: 41467_2024_45714_MOESM6_ESM.xlsx-Sheet1-Gene
Genes (735): CXCR1 LAIR1 TIMP1 TNC PRDX1 SMAD3 SMURF2 TPM1 ECM1 ENG PPP2CB COL6A3 CD74 TPI1 GDF7 ACTG2 CD276 SMAD5 RWDD1 GEM RHOB CCR4 ITGAL CDKN2B SGCD PTGDR2 GLRX MRPL54 SCUBE2 ZFPM2 FMO1 CSF3R HSPD1 POLDIP2 EFNB3 SEC11A ASPN CD1C ENTPD1 MFAP5 ATP5F1C CCL1 S1PR4 FLT1 CCR1 PITX2 MAST4 CRACDL COX6A1 INHBB AMH CALD1 HIBCH CD248 HDC ACVR1 CLEC4C SELL TGFBR2 HSP90AB1 TLR2 TLR4 NOS2 TRAT1 TRIB1 GLUL STOM SULF1 NODAL TBX21 ADGRA2 COX16 GNA15 CSTF2 C10orf67 HSPA1B GIMAP7 CYC1 NME8 GADD45B TNFSF12 BUB1 CD1B CD27 CCL5 E2F4 LILRB4 INHBA TGIF1 SMAD6 CD86 CCL20 IL2RB SRRT F2R PTGER3 INHBE NCR1 CXCR4 HNRNPA2B1 PAK2 CD302 SP1 INHBC THBS2 NCAM1 PDGFRA PDGFRB ICOSLG ROCK2 KNL1 CD274 CXCR6 LY86 ERG KDR LOX CD244 KIF20B ISCU MT2A DCN CCL2 SOD1 TNFRSF13B MAPK3 VIM CD14 PRMT1 ZNF423 MS4A6A CHURC1 BMP2 ID3 ACTB ZEB2 ARL6IP1 BMP6 CD53 CCR5 TIGIT ADAM19 POLR2E BMPR2 IRF4 AKT3 ELL2 CTHRC1 CD1A RASAL3 MS4A1 CTSA FGFR4 TGFB2 PPP2R1A RNF114 LRRC32 PRKAR1B ITGAX CH25H CCL4 SMAD7 FGFR2 PTGER4 TNFSF9 MFNG SELENOH AHR HNRNPC SMAD2 RTF1 BTBD10 ITGA7 LDB2 STAT6 TNFSF4 SERPINH1 UBB DNAJA1 ACVR2B S100A11 ITM2A CD160 PPP2CA THY1 FBN1 TROAP FOXC2 NEDD9 HEPH TNF IL17F IL2 SGO2 HLA-DOA RFK ZFAND2A FAM177A1 DNAJB4 PRF1 EDNRB CD3G HLA-DRB1 CD40 ISOC1 KARS1 COL11A1 MAPK1 TGFBI GZMM PLXDC1 BMP4 ARSB IDO1 ABCA6 DDR2 JAK1 BMP7 IL6 DNAJB1 HSPB1 CXCL10 EMCN COL4A1 HSD17B10 AOC3 SMAD9 FCGR2A PHLDA1 IL6R GLO1 TBCB TMED9 CXCR3 IGSF6 PF4 EGFL6 SP140 TNFSF10 TMEM71 NFKBIA SLAMF1 HLA-E CD8B ANXA2 TNFRSF18 SOCS1 HGF GREM1 RUNX1T1 AIF1 CD82 HLA-C TNFRSF9 ADPRM EID1 APBB1IP MRPS21 CD22 THBS1 PIP4K2A CD3D CCNG2 TMCO1 LGALS3 GSTO1 IL18R1 FPR1 TYMS MRPL37 LAMB1 TBC1D20 GZMB KIFC1 ARHGAP28 POLR2I HLA-DMA THEMIS2 ENPEP KLRK1 IL1B TGFB3 TRIM69 MSR1 TNN ZNF440 CXCR5 LYRM4 JUN ISLR FUT4 PPP2R1B NR4A1 NT5E THBS3 CD3E EMP3 GRB2 N4BP2 NME3 CLK1 KLRB1 CCL3 PVRIG PSMA7 IL3RA PHACTR2 IFIT2 LGALS1 CD38 IMMP1L GGCT SDC1 MRPL18 LITAF TANK ICOS NECTIN2 GATA3 GDF5 GDF6 AQP3 LAMTOR2 HSPA1A CD33 POLR2G FAP CNIH1 PPP1R12A ACVR1C TNFSF11 FN1 RNF145 ATP5PD PDAP1 ID1 IL5 HSP90AA1 IGF1 CD81 INCENP GET3 NOS3 TUBB2A COL6A2 KIF4A ATP5PO CCDC74A CD209 RPS6KB2 TGFB1 G0S2 RARRES2 KCNJ8 IL21 CCL7 SIGLEC7 COL1A1 CIITA CD207 ITGA4 NFAT5 ITGBL1 PARP14 E2F5 CD79A TCF21 CD79B NDUFC2 STAT3 FLT4 LEF1 HDAC1 FOXF1 TAGLN SAR1B OLFML2B VDAC1 ROCK1 BAG3 CLEC7A CCN2 COL3A1 CCN4 TENM4 NAMPT PTGIS TUBA4A ZFYVE9 EPSTI1 GZMA HLA-DRA ANXA5 SH3KBP1 ECH1 PXDC1 SERPING1 DIO2 IFNA1 CD69 MXRA5 SPON2 BTLA ATP5MC2 SYNCRIP NKG7 HPRT1 EP300 CUL1 SAMSN1 CCR8 MRPL4 BAZ1B CXCL13 TAF7 RPS6KB1 PVR CSF1R CNN1 ID4 IFNG PTPN22 PECAM1 FBLN2 MICOS10 RFLNB TGFBR1 IRF1 NOS1 MME PDE2A LUM CD2 CD93 PAPPA IL13 COL6A1 ADAMTS17 CAPZA2 STING1 F13A1 LAMB2 SH2D1A MAP3K8 ADAMTS5 ORC1 PRRG4 C3AR1 NEK11 LY75 NOX4 LAG3 EFNB1 COL4A4 IFNGR1 CCR10 METTL23 SRA1 CD163 IGFBP3 RUMY4 SUMO2 IKZF2 LMOD1 SON SQSTM1 CGAS LDHB SLAMF6 CD40LG TXN2 ADAM12 HLA-DRB5 ISG20 SMS YWHAB OXR1 FST CXCL14 OLFML1 CSF2 FASLG TRIM16 LSP1 ZNF706 SKP1 CXCL11 MAF SPOCK2 NRP1 CD28 OAT RASGRP3 CCT3 BMP8A ATP5MC1 CALM3 VSIG4 TNFRSF13C FCGR1A ZFYVE16 IL1R1 FBXO43 HEY1 CBX3 RHOA LGALS9 SMAP2 ATP5PF LAX1 ATP8B4 AMHR2 CXCL12 COL8A2 HNRNPA3 LAMP1 ITGAM BGN PSMB10 CDKN2A FCGR2B DSTN LTBP1 PARP1 CNGB1 ZC3HAV1L WDR1 SLTM CTLA4 THBS4 SEMA7A DENND10 ZC3H7A AP2S1 CD4 CREBBP SFRP4 FGFR3 INPP5F SIGLEC1 ENPP2 NDUFA6 HLA-DQA1 ITIH3 RAMP3 PLXNC1 DUSP1 TFEC CD8A LBH ATP5F1A FIP1L1 PDCD6 BTK COL1A2 ARPC5 RGS4 FGFR1 CTPS1 FOXP3 SAMD9 LAMB3 ADGRG1 USP51 CENPO CD84 ITIH5 ZCCHC17 PPP2R5C EDIL3 WNT2 VCAM1 SLAMF7 PLPPR4 ECM2 CCR3 B3GAT1 C1QA BLK ID2 SEC61B CD83 BMPR1A SPON1 PDPN KDSR TNFRSF25 ACVRL1 TNFRSF1B ANKRD28 CXCL9 HAVCR1 CD19 RNF181 BMP8B ACVR2A BMPR1B RAC2 HAVCR2 LTB4R PDCD1 PAX5 SMAD4 LAMP2 MRPL42 ADPGK IL10 RBL1 TFDP1 GIMAP4 PRKG1 CXCL16 VSIR COL5A3 RBL2 TNFRSF14 GPR171 FSTL3 ANPEP TCF7 IL17A ANKRD10 ICAM2 HSPA6 COMP NDUFB5 SMURF1 TNS1 ITGA2 DNAJA4 STAT1 FAM174C ICAM1 MMP3 TAGAP NOG COX7A1 DCX HLA-DMB TNFRSF4 GZMH CD70 AURKAIP1 CEACAM8 CCDC167 PIK3R5 LEFTY2 PCDH12 CCDC32 RBX1 MRPS26 MPHOSPH8 CD226 CD63 C1QB PTGER2 MDFIC MYC VAPA TRAF3IP3 CST7 TSPAN10 CALU CD68 BCL6 HSPH1 KLRD1 PRDM2 LRRC15 OTULIN COL5A2 PDCD1LG2 LAMA2 ACTA2 C5AR1 STIP1 TRAF1 CILP CSF1 DOK5 BMP5 COL10A1 TMBIM6 SSBP1 CD200 COL15A1 TLR9 CD80 C12orf75 RSL1D1 RSAD2 EFNB2 COL14A1 CCT6A MS4A4A SLC7A5 CHRD EDNRA HOPX ASPM IL2RG SH3PXD2A SMAD1 SLA IL4 CXCR2 KLRC1 DPP4 PYURF UQCRC1 CMKLR1 IL2RA FCER2 CSNK1A1 ETV7 GIMAP5 ITGAE CXCL3 DGKE CCR7 ZNF544 IL22 ABCB1 FRZB LEFTY1 HLA-DOB GZMK PRKCB SERPINE2 FLNA CCR6 CDH5 TLR7 EEF1G CD5
